Paper: PMC4403992
Gene lists read by software from the paper's tables and supplementary files (Rummagene). Names were converted to human gene symbols, whatever the organism studied; row order is not kept.

Column: pone.0123546.s001.docx-0-GENE_NAME
Caption: on the LightCycler (FastStart DNA Master SYBR Green I, Roche Light Cycler 480 II) (**S1 Table**)  Primer sequences used in RT-PCR.(DOCX)  Click here for additional data file
Genes (10): GATA3, IL10, TBX21, IFNG, PRDM1, GAPDH, RORC, CD40LG, IL21, IL17A

Column: pone.0123546.s003.docx-1-Gene
Caption: and PRDM1 in CD4+ T cells were similar in AChR-MG, MuSK-MG and CON groups (**S3 Table**)  Relative expression of various parameters in CD4+ T cells.(DOCX)  Click here for additional data file
Genes (9): IL17A, IFNG, GATA3, IL10, TBX21, IL21, CD40LG, RORC, PRDM1
